Gene lists read by software from the paper's tables and supplementary files (Rummagene). Names were converted to human gene symbols, whatever the organism studied; row order is not kept.

Genes (71): BIRC3, BST2, C1QTNF1, C3, CCL20, CFB, COXFA4L3, CSF2, CSF3, CXCL1, CXCL14, CXCL2, CXCL5, CXCL6, CXCL8, CYP27B1, GBP5, HBEGF, HEPHL1, ICAM1, IFITM1, IFITM10, IL1B, IL32, IL36G, IL6, INHBA, IRAK2, IRF7, IRF9, ITGB3, KRT24, KRT6B, LIF, LTB, MAFF, MAP7D2, MRGPRX3, MYEOV, MYLK, NANOS1, NID1, OAS1, OAS2, OAS3, PDZK1IP1, PGLYRP4, PI3, PLAT, RBM20, RHCG, RND1, S100A7, S100A8, S100A9, SAA2, SLC6A14, SOD2, SPRR2A, SPRR2D, SPRR2E, STON1, TCIM, TNF, TNFAIP2, TNFAIP3, TNFSF14, TNIP1, TRIML2, VNN1, ZC3H12A
Column: DDR-9999-0-s001.xlsx-Table_S2-Unnamed_0

Paper: PMC9539158
